Paper: PMC6311721
Gene lists read by software from the paper's tables and supplementary files (Rummagene). Names were converted to human gene symbols, whatever the organism studied; row order is not kept.

Column: 9682856.f1.docx-0-Human_Gene
Caption: Table S1: primers used in quantitative RT-PCR experiments  Click here for additional data file
Genes (5): CXCR4 GUSB VEGFA HGF CXCL12
